Paper: PMC10084891
Source: Rummagene, which extracts columns of genes from supplementary tables. Genes are given as human symbols even where the study used another organism, and not in the table's order.

Column: v1.xml-Table_3-Trait
Genes (20): APOE, APOA4, COL18A1, APOC3, RNF20, LIPG, PCSK7, PCSK9, LDLR, LCAT, APOB, TG, ABCG5, NPC1L1, SCARB1, ABCA1, APOA1, CD36, APOA5, PAFAH1B2
